Paper: PMC6635424
Gene lists read by software from the paper's tables and supplementary files (Rummagene). Names were converted to human gene symbols, whatever the organism studied; row order is not kept.

Column: CMM-18-689.nxml--Unnamed_0
Caption: **4**  Detailed data on the potential pathologic mutations identified in this studyPEX7LRP5TSPAN12RDH5OCA2TTC21B
Genes (6): TTC21B RDH5 PEX7 LRP5 OCA2 TSPAN12
